Paper: PMC4568965
Gene lists read by software from the paper's tables and supplementary files (Rummagene). Names were converted to human gene symbols, whatever the organism studied; row order is not kept.

Column: acel0014-0774-sd11.docx-0-Gene_symbol
Caption: (Fig.4, Supporting Information). The complete list of gene expression changes are shown in the **Table S1**
Genes (84): AKT1, AMBRA1, APP, ARSA, ATG10, ATG12, ATG16L1, ATG16L2, ATG3, ATG4A, ATG4B, ATG4C, ATG4D, ATG5, ATG7, ATG9A, ATG9B, BAD, BAK1, BAX, BCL2, BCL2L1, BECN1, BID, BNIP3, CASP3, CASP8, CDKN1B, CDKN2A, CLN3, CTSB, CTSS, CXCR4, DAPK1, DRAM1, DRAM2, EIF2AK3, EIF4G1, ESR1, EVA1A, FADD, FAS, GAA, GABARAP, GABARAPL1, GABARAPL2, HDAC1, HGS, HSP90AA1, HSPA8, HTT, IFNA2, IFNA4, IFNG, IGF1, INS, IRGM, MAP1LC3A, MAP1LC3B, MAPK14, MAPK8, NFKB1, PIK3C3, PIK3CG, PIK3R4, PRKAA1, PRKAA2, PTEN, RAB24, RB1, RGS19, RPS6KB1, SNCA, SQSTM1, TGFB1, TGM2, TMEM74, TNF, TNFSF10, TP53, TP73, ULK1, ULK2, UVRAG

Column: acel0014-0774-sd11.docx-1-Gene
Caption: (Fig.4, Supporting Information). The complete list of gene expression changes are shown in the **Table S1**
Genes (19): ATG16L1, ATG16L2, ATG4C, ATG5, ATG7, BAD, BCL2, CASP8, CTSB, DAPK1, GABARAP, HTT, IGF1, PINK1, SNCA, TNF, TNFSF10, TP73, ULK2
